Paper: PMC8235806
Source: Rummagene, which extracts columns of genes from supplementary tables. Genes are given as human symbols even where the study used another organism, and not in the table's order.

Column: 13041_2021_Article_805.nxml--Marker
Caption: in control cases (r = -0.200, p = 0.339; r = 0.105, p = 0.62**4**)  Correlations between GABAergic transcripts and TH and DAT mRNAs in control and schizophrenia cases. Differences between the correlation coefficients were assessed with Fisher’s r-to-z transformationrTHGABRA1GABRA2GABRA3GABRA5DAT
Genes (7): SST SLC32A1 GABRA2 GABRA5 GABRA3 GAD1 GABRA1

Column: 13041_2021_Article_805.nxml--Transcripts
Genes (6): GABRA2 GABRA3 GABRA5 GABRA1 SLC6A3 TH

Column: 13041_2021_805_MOESM1_ESM.docx-0-Gene_of_Interest
Caption: were treated with antipsychotics, the calculated doses of which were standardised, as previously described [**1**]  Additional file 1. Supplementary methods, figures and tables
Genes (11): SLC32A1 GAPDH GABRA3 GABRA2 TBP UBC ACTB SST GAD1 GABRA5 GABRA1
